Source: Rummagene, which extracts columns of genes from supplementary tables. Genes are given as human symbols even where the study used another organism, and not in the table's order.

Genes (347): ADA, APOE, APP, ARG2, ARHGDIB, B2M, BAD, BATF, BATF3, BCL3, BID, BLNK, BST2, BTK, BTLA, C1QA, C1QB, C2, C3, C3AR1, C4A, C4B, CARD9, CASP1, CASP10, CASP8, CCL11, CCL13, CCL15, CCL19, CCL2, CCL20, CCL3, CCL5, CCL7, CCL8, CCR1, CCR2, CCR3, CCR5, CCR7, CCRL2, CD14, CD160, CD163, CD19, CD1A, CD2, CD247, CD27, CD274, CD28, CD34, CD36, CD38, CD3D, CD3E, CD3G, CD4, CD40, CD40LG, CD48, CD5, CD53, CD6, CD68, CD69, CD7, CD74, CD79A, CD79B, CD80, CD83, CD86, CD8A, CD8B, CD9, CD99, CDKN1A, CEACAM3, CFB, CFD, CFP, CIITA, CISH, CLEC4A, CLEC5A, CLEC6A, CLEC7A, CMA1, CMKLR1, CR1, CR2, CSF1R, CSF2RB, CSF3R, CTLA4, CTSC, CTSS, CXCL10, CXCL11, CXCL2, CXCL3, CXCL6, CXCL8, CXCL9, CXCR3, CXCR4, CYBB, CYSLTR2, DEFB1, DEFB4A, DOCK9, EBI3, EIF2AK2, EOMES, ETS1, FAS, FASLG, FCAR, FCER1A, FCER1G, FCGR1A, FCGR2A, FEZ1, GATA3, GBP1, GFI1, GNLY, GPR183, GRB2, GTF3C1, GZMA, GZMB, GZMH, GZMK, HAVCR2, HIF1A, HLA-A, HLA-B, HLA-C, HLA-DMA, HLA-DMB, HLA-DOB, HLA-DPA1, HLA-DPB1, HLA-DQA1, HLA-DQB1, HLA-DRA, HLA-DRB1, HSH2D, HSPB1, ICAM1, ICAM2, ICAM3, ICOS, ICOSLG, IDO1, IDO2, IFI16, IFI35, IFI44, IFIH1, IFIT1, IFIT2, IFIT3, IFITM1, IFNAR2, IFNG, IFNGR2, IKBKE, IKZF1, IKZF3, IL10, IL10RA, IL10RB, IL11RA, IL12RB1, IL12RB2, IL13RA1, IL15, IL18R1, IL18RAP, IL1B, IL1RN, IL21, IL21R, IL22RA2, IL27, IL2RA, IL2RB, IL2RG, IL4R, IL6, IL7R, IRAK2, IRF1, IRF7, IRF8, ISG20, ITGA4, ITGAL, ITGAM, ITGAX, ITGB2, JAK2, JAK3, KIR3DL1, KLRC1, KLRC3, KLRD1, KLRF1, KLRF2, KLRK1, LAG3, LAIR1, LAIR2, LAMP3, LCK, LCP2, LIF, LILRA2, LILRA3, LILRA4, LILRB1, LILRB3, LILRB4, LIMK1, LITAF, LTB, LTF, LY96, MAP4K1, MME, MMP3, MMP9, MR1, MRC1, MS4A1, MSR1, MX1, MX2, MYD88, NCF4, NFKB1, NFKB2, NLRP3, NOD1, NOD2, OAS1, OAS2, OAS3, OASL, PDCD1, PDCD1LG2, PIGR, PIK3C2G, PLA2G2A, PLA2G6, PLAAT4, PLAU, PLAUR, PLCB1, PML, POU2F2, PPARG, PPP1R12B, PRF1, PRKCB, PSMB10, PSMB8, PSMB9, PTAFR, PTGER2, PTGIR, PTGS2, PTK2, PTPN2, PTPN22, PTPN6, PTPRC, RELB, RIGI, RIPK2, RORC, RUNX1, S100A8, S100A9, SELE, SELL, SELPLG, SERPING1, SH2D1A, SIGLEC1, SLAMF1, SLAMF6, SLAMF7, SMAD5, SOCS1, SOCS3, STAT1, STAT2, STAT4, STAT5A, STING1, SYK, TAGAP, TAP1, TAP2, TAPBP, TARP, TBX21, TCF7, TFRC, TGFB1, TGFB2, TGFB3, TICAM1, TIGIT, TLR1, TLR2, TLR4, TLR6, TLR7, TLR8, TLR9, TNF, TNFAIP3, TNFAIP6, TNFRSF13B, TNFRSF14, TNFRSF18, TNFRSF1B, TNFRSF4, TNFRSF9, TNFSF13, TNFSF13B, TNFSF8, TRAF1, TRAF3, TRAF4, TREM2, TYROBP, VCAM1, XCL1, XCR1, ZBTB16
Column: pntd.0008050.s013.docx-0-Supplementary_Table_III_Genes_2-fold_increased_over_baseline_saline
Caption: treatment (S7 Fig; for a complete list of genes altered relative to background, see **S4 Table**)  Genes 2-fold increased over baseline saline.(DOCX)  Click here for additional data file

Genes (337): ADA, APP, ARG1, ARHGDIB, B2M, BAD, BATF, BATF3, BAX, BCL3, BID, BLNK, BST2, BTK, BTLA, C1QA, C1QB, C2, C3, C3AR1, C4A, C4B, C7, CARD9, CASP1, CASP10, CASP8, CCL11, CCL13, CCL15, CCL19, CCL2, CCL3, CCL5, CCL7, CCL8, CCR1, CCR2, CCR5, CCR7, CCRL2, CD14, CD160, CD163, CD19, CD1A, CD2, CD247, CD27, CD274, CD28, CD34, CD36, CD38, CD3D, CD3E, CD3G, CD4, CD40, CD40LG, CD48, CD5, CD53, CD6, CD68, CD69, CD7, CD74, CD79A, CD80, CD83, CD86, CD8A, CD8B, CD9, CD99, CEACAM3, CFB, CFD, CFP, CIITA, CISH, CLEC4A, CLEC6A, CLEC7A, CMKLR1, CR1, CSF1R, CSF2RB, CSF3R, CTLA4, CTSC, CTSS, CXCL10, CXCL11, CXCL13, CXCL2, CXCL3, CXCL6, CXCL9, CXCR3, CXCR4, CXCR6, CYBB, DEFB1, DEFB4A, DOCK9, EBI3, EIF2AK2, EOMES, ETS1, FAS, FASLG, FCAR, FCER1A, FCER1G, FCGR1A, FCGR2A, FEZ1, GATA3, GBP1, GFI1, GNLY, GPR183, GRB2, GTF3C1, GZMA, GZMB, GZMH, GZMK, HAVCR2, HIF1A, HLA-A, HLA-B, HLA-C, HLA-DMA, HLA-DMB, HLA-DOB, HLA-DPA1, HLA-DPB1, HLA-DQA1, HLA-DQB1, HLA-DRA, HLA-DRB1, HSH2D, HSPB1, ICAM1, ICAM2, ICAM3, ICOS, IDO1, IDO2, IFI16, IFI35, IFI44, IFIH1, IFIT1, IFIT2, IFIT3, IFITM1, IFNAR2, IFNG, IFNGR2, IKBKE, IKZF1, IKZF3, IL10, IL10RA, IL10RB, IL11RA, IL12RB1, IL12RB2, IL15, IL18R1, IL18RAP, IL1B, IL1R2, IL1RN, IL21, IL21R, IL27, IL2RA, IL2RB, IL2RG, IL4R, IL6, IL7R, IRF1, IRF7, IRF8, ISG20, ITGA4, ITGAL, ITGAM, ITGAX, ITGB2, JAK2, JAK3, KIR3DL1, KLRC1, KLRC3, KLRD1, KLRF1, KLRK1, LAG3, LAIR1, LAIR2, LAMP3, LCK, LCP2, LIF, LILRA1, LILRA2, LILRA3, LILRA4, LILRB1, LILRB3, LILRB4, LIMK1, LITAF, LTB, LTF, LY96, MAP4K1, MBP, MME, MMP3, MMP9, MR1, MRC1, MS4A1, MS4A2, MSR1, MX1, MX2, MYD88, NCF4, NFKB1, NFKB2, NLRP3, NOD1, NOD2, NT5E, OAS1, OAS2, OAS3, OASL, PDCD1, PDCD1LG2, PIGR, PIK3C2G, PLA2G2A, PLA2G6, PLAAT4, PLAU, PLAUR, PLCB1, PML, POU2F2, PPARG, PPP1R12B, PRF1, PRKCB, PRKCD, PSMB10, PSMB8, PSMB9, PTAFR, PTGIR, PTGS2, PTK2, PTPN2, PTPN22, PTPN6, PTPRC, RELB, RIGI, RORC, RUNX1, S100A8, S100A9, SELE, SELL, SELPLG, SERPING1, SH2D1A, SIGLEC1, SLAMF1, SLAMF6, SLAMF7, SMAD5, SMPD3, SOCS1, SOCS3, STAT1, STAT2, STAT5A, STING1, SYK, TAGAP, TAP1, TAP2, TAPBP, TARP, TBX21, TGFB1, TGFB2, TIGIT, TLR1, TLR2, TLR3, TLR4, TLR6, TLR7, TLR8, TNF, TNFAIP3, TNFAIP6, TNFRSF11A, TNFRSF13B, TNFRSF14, TNFRSF18, TNFRSF1B, TNFRSF4, TNFSF13, TNFSF13B, TNFSF8, TRAF1, TRAF3, TREM2, TYROBP, VCAM1, XCL1, XCR1, ZAP70, ZBTB16, ZNF205
Column: pntd.0008050.s014.docx-0-Supplementary_Table_IV_Genes_2-fold_increase_over_baseline_D35
Caption: for a complete list of genes altered relative to background, see S4 Table and **S5 Table**  Genes 2-fold increase over baseline D35.(DOCX)  Click here for additional data file

Genes (85): ARG1, BCL2, C3, CASP1, CASP8, CCL17, CCL2, CCL20, CCL22, CCL3, CCL5, CCL8, CCR2, CCR5, CCR6, CCR7, CD14, CD163, CD209, CD3E, CD4, CD40, CD40LG, CD80, CD86, CD8A, CXCL10, CXCL8, FOXP3, GNLY, GUSB, GZMB, HPRT1, IDO1, IFIT1, IFIT2, IFIT3, IFNA1, IFNA2, IFNAR1, IFNB1, IFNG, IL10, IL10RA, IL10RB, IL12A, IL12B, IL12RB1, IL13, IL15, IL17A, IL17F, IL17RA, IL1A, IL1B, IL20, IL22, IL23A, IL6, IRF3, IRF7, KIR2DL4, MMP9, MX1, NCR1, NOS2, OAS2, OAZ1, POLR2A, PRF1, S100A8, S100A9, SDHA, SELE, SOCS1, SOCS3, STAT1, STAT3, TBP, TBX21, TGFB1, TLR7, TLR9, TNF, XCL1
Column: pntd.0008050.s010.docx-0-Supplementary_Table_I_Genes_in_Custom_NanoString_code_set
Caption: skin samples, and PBMC expression was analyzed with a custom panel of 85 genes (**S1 Table**)  Genes in Custom NanoString code set.(DOCX)  Click here for additional data file

Paper: PMC7075640
